Paper: PMC3827269
Gene lists read by software from the paper's tables and supplementary files (Rummagene). Names were converted to human gene symbols, whatever the organism studied; row order is not kept.

Column: pone.0078847.s002.xlsx-2h_upregulated-symbol
Caption: regulated and 97 down regulated transcripts were detected in hypoxia (Figure 3A, Table 1, **Table S1**)  Significant gene expression changes of hESC lines cultured in (21%) or (4%) oxygen for 2 h, 24 h or 7 days. Affymetrix GeneChip Human Exon 1.0 ST Arrays.(XLSX)  Click here for additional data file
Genes (14): BHLHE40 TAS2R31 PFKFB4 BHLHE41 KDM3A HK2 PFKFB3 INSIG2 CIART PDK1 DDIT4 ARRDC3 KDM7A ANKRD37

Column: pone.0078847.s002.xlsx-24h_upregulated-symbol
Genes (70): TMEM45A ACSS2 ARRDC3 HILPDA H2AC14 A2ML1 IGFBP2 EGLN3 SLC2A1 ARLN GABRA2 KDM3A LDHA ZNF660 BNIP3L FGF11 HK2 ALDOC GBE1 SLC16A3 ROBO2 CFAP96 BHLHE41 CCNG2 DST DDIT4 P3H2 EPHA3 LMLN PRELID2 ZNF160 FAM162A PTPRB PGM1 FAM13A ADAMTS20 P4HA1 MT1X CCL26 PCDHGA8 PPFIA4 NRN1 WDR54 ADCY8 NOG RORA PCDH11X DNAH11 PFKFB3 PGK1 ZDBF2 DYNC2I1 PRUNE2 GPI EDNRB SDHAF4 BHLHE40 CIART PRKAA2 FABP3 RIMKLA BNIP3 INSIG2 PDK1 UPRT PFKFB4 RLF KDM7A IFT70A CD300A

Column: pone.0078847.s002.xlsx-7d_upregulated-symbol
Genes (84): SIX1 ARLN CORO2A KRTAP19-1 LPL TM4SF1 SERPINB2 COL1A1 TRIM34 SYT4 STC1 IGFBP2 NDRG1 SYCN NRK HTR7 COL3A1 SNAPC1 PTPRB HK2 CREBRF CDH13 SPP1 ADAMTS20 SLC2A1 VLDLR CCL26 PDGFB PRODH OR51I1 LEFTY2 BHLHE40 LGALS9B PLOD2 EGR1 KRTAP27-1 ELL2 INSIG2 GPR141 FOS ADCY8 GABRA2 ELAVL2 MME PPFIA4 MT1M APLN HEY2 PCDH10 SLC16A3 PDK1 PFKFB4 ENTREP1 MT2A EDNRB MT1H KLF7 IL1B IL1RN MYC ZMAT4 CCN1 PHLDA1 DYNC2I1 RAB17 MT1E HCN1 IL6 DUSP1 MT1G HTR2C KCNJ2 TBC1D2 SCNN1G TENM1 RAB20 A2ML1 GALNT3 NPTX1 CXCL8 KLF6 DDIT4 WNK1 KCNJ3

Column: pone.0078847.s002.xlsx-7d_downregulated-symbol
Genes (71): PKDCC LGR5 TOR1AIP2 COCH DNAJA1 STOX1 GINS3 ANK2 TOMM5 YAE1 RSPO3 NETO2 GLB1L3 SOAT1 MSX2 PSMD12 NKAIN4 ZNF140 HAS2 CPS1 CCDC126 NCOA5 POGLUT1 MED17 PLP1 NIP7 ZNF566 NDUFAF1 RFC3 B3GLCT TMBIM4 ZNF415 EDEM3 SRSF6 TST COA7 MTNAP1 ZNF607 PCF11 ABCA1 DDX52 RNFT1 FLRT3 KIFBP ZMPSTE24 HOMEZ POLR3B RBM12 SRSF3 HCCS FERRY3 INTS14 FST SGPL1 POLD3 RIDA FRZB CEMIP2 TIMM23 FZD4 KLHL23 ZNF32 PAX6 LCMT2 SRSF7 ZNF45 TVP23B TMEM109 NTS EEF1AKMT1 CEPT1

Column: pone.0078847.s003.docx-0-Target
Caption: the specific antibodies were performed. Information on antibodies and dilutions used is provided in **File S1**  List of primers, antibodies and siRNAs used in the study. (DOCX)  Click here for additional data file
Genes (6): EGLN3 POU5F1 SLC2A1 SOX2 NANOG MYC

Column: pone.0078847.s003.docx-1-Target_protein
Genes (8): GAPDH NANOG SOX2 POU5F1 EGLN2 MYC EGLN3 EGLN1
